Paper: PMC11481280
Source: Rummagene, which extracts columns of genes from supplementary tables. Genes are given as human symbols even where the study used another organism, and not in the table's order.

Column: 12943_2024_2150_MOESM2_ESM.docx-0-Gene_symbol
Genes (62): ABCA1 ADAM9 BGN CALR CCR7 CD24 CD274 CD46 CD58 CD74 CD86 CDH1 CLEC7A CLIC4 CLPTM1 CXCL10 CXCL9 CXCR4 ERP27 FCER1G FGB FGFR3 FGG GDI2 GPC4 GREM1 HLA-DPA1 HM13 HMMR HPN HSP90AB1 HSPD1 ICAM1 IDE IGF2R IGH ITGB2 ITGB4 LAMP1 LBP LDLR LY6D M6PR MUC1 NECTIN2 P4HB PGRMC1 PLAU PLAUR PSEN1 RPS6KB1 SELL SULF1 SULF2 TGFB1 THBS1 THY1 TNFRSF12A TNFSF13 ULBP2 VAMP4 VEGFA

Column: 12943_2024_2150_MOESM2_ESM.docx-1-Gene_symbol
Genes (62): ABCA1 ADAM9 BGN CALR CCR7 CD24 CD274 CD46 CD58 CD74 CD86 CDH1 CLEC7A CLIC4 CLPTM1 CXCL10 CXCL9 CXCR4 ERP27 FCER1G FGFR3 GDI2 GFRA1 GPC4 GREM1 HLA-DPA1 HM13 HMMR HPN HSP90AB1 HSPD1 ICAM1 IDE IGF2R IGH ITGAL ITGB2 ITGB4 LAMP1 LBP LDLR LY6D M6PR MUC1 NECTIN2 P4HB PGRMC1 PLAU PLAUR PSEN1 RPS6KB1 SELL SULF1 SULF2 TGFB1 THBS1 THY1 TNFRSF12A TNFSF13 ULBP2 VAMP4 VEGFA

Column: 12943_2024_2150_MOESM2_ESM.docx-2-Gene_symbol
Genes (72): ADGRA3 AQP4 CD2 CD24 CD38 CD44 CD5 CD69 CD83 CFTR CLEC5A CLEC7A CLIC4 CSPG4 CTSV CX3CL1 CXCR4 DCBLD2 DMD EGFR ENPEP EPCAM ERP27 FAS FASLG FGFBP1 FGFR2 FZD9 GDI2 GPRC5B HMMR ICAM1 IFNG IL12RB2 IL15 IL2RA IL6 ITGA6 KCNH2 KIT KLHDC3 LAG3 LY6D MFGE8 MS4A1 MSLN MUC16 NOD2 NOTCH1 NOTCH2 PCSK9 PGRMC1 PLAUR PROM1 PTPRC PTPRK PVR RGMA RTN4R SCARB1 SELL SFRP1 SLAMF7 SLC26A9 TGFA TIGIT TMEM123 TNF VCAM1 VEGFA WNT5B WNT6

Column: 12943_2024_2150_MOESM2_ESM.docx-3-Gene_symbol
Genes (11): ICAM1 IFNG IL12RB2 LAG3 LY6D MSLN MUC16 PROM1 RGMA SFRP1 TF
